Source: Rummagene, which extracts columns of genes from supplementary tables. Genes are given as human symbols even where the study used another organism, and not in the table's order.

Genes (14): EGR1 SPIB IFIT1 IFIT3 CCL8 GZMB GBP1 RSAD2 IDO1 MX1 IL11 WNT7B IFI27 VTCN1
Column: 12967_2022_3643_MOESM1_ESM.docx-0-Gene
Caption: The gene expression of the high-affinity immunoglobulin gamma Fc receptor I (FCGR**1**)  Additional file 1. Supplementary table 1. Description of genes expressed either with cetirizine administration or without cetirizine in the overall population

Paper: PMC9523893
